Paper: PMC12362115
Source: Rummagene, which extracts columns of genes from supplementary tables. Genes are given as human symbols even where the study used another organism, and not in the table's order.

Column: mmc1.xlsx-S1-Unnamed_1
Genes (57): DNAJB9 CBX4 SRPRB SARS1 CRELD2 ATF3 SRP19 LMAN1 CEBPB YARS1 ABCF2 DDIT3 LMO4 PDIA5 SLC39A14 DERL2 HSD17B7 SEL1L HSPA13 CALR SEC61A1 HERPUD1 PDIA6 TMEM50B GADD45A OSTC CARS1 MBNL2 MIS12 ASNS EDEM2 SSR1 HYOU1 SLFN11 HSPA5 ATF4 WARS1 FICD STT3A DNAJC10 STARD4 PDIA4 PON2 UFM1 SSR3 MTHFR UGDH PLEKHA6 HSP90B1 SLC1A4 ATF6 TRIB3 PLPP5 SEC23B MANF DDIT4 DNAJB11

Column: mmc6.xlsx-S6-Unnamed_1
Genes (20): MIS12 HSP90B1 DNAJB11 PDIA6 PDIA4 STARD4 SLFN11 ATF6 SLC39A14 CALR HYOU1 HSPA5 HERPUD1 HSD17B7 TMEM50B PLEKHA6 SEL1L MANF CRELD2 UGDH

Column: mmc7.xlsx-S7-S7_Identification_of_proteomics_branch-specific_ATF6_targets; mmc7.xlsx-S7-Unnamed_5
Genes (27): CALR HSP90B1 CRELD2 HMGCS1 ISOC2 TUBB3 NSDHL IDI1 OS9 ANXA6 CNN2 STARD4 COL14A1 SLC25A38 PRKCZ GPC4 PDIA4 PIGA SLC39A14 POU3F2 HSPA5 HERPUD1 STEAP3 PCSK1N TJP2 RP2 MPV17L2

Column: mmc7.xlsx-S7-Unnamed_17
Genes (21): OS9 STARD4 ANXA6 HSP90B1 CALR CRELD2 MPV17L2 HERPUD1 HSPA5 SLC39A14 ISOC2 NSDHL PIGA STEAP3 PRKCZ GPC4 HMGCS1 TUBB3 PDIA4 TJP2 IDI1

Column: mmc7.xlsx-S7-Unnamed_18
Genes (8): SLC39A14 PDIA4 HERPUD1 CRELD2 OS9 HSPA5 HSP90B1 CALR

Column: mmc7.xlsx-S7-Unnamed_19
Genes (12): HSD17B7 SLFN11 MIS12 PDIA6 TMEM50B MANF HYOU1 SEL1L STARD4 PLEKHA6 DNAJB11 UGDH

Column: mmc7.xlsx-S7-Unnamed_20
Genes (19): HYOU1 CALR CRELD2 HSP90B1 SEL1L UGDH PLEKHA6 PDIA6 STARD4 SLFN11 MANF DNAJB11 HSPA5 HSD17B7 MIS12 TMEM50B PDIA4 HERPUD1 SLC39A14

Column: mmc7.xlsx-S7-Unnamed_22
Genes (5): UGDH SEL1L PDIA6 MANF HSD17B7

Column: mmc8.xlsx-S8-Unnamed_1; mmc9.xlsx-S9-Unnamed_17
Genes (19): SEC23B SRP19 LMAN1 SSR1 FICD PDIA5 STT3A SEC61A1 MBNL2 DNAJB9 EDEM2 HSPA13 DNAJC10 DERL2 SRPRB OSTC PLPP5 UFM1 SSR3

Column: mmc9.xlsx-S9-S9_Identification_of_proteomics_branch-specific_XBP1s_targets; mmc9.xlsx-S9-Unnamed_5
Genes (58): CADPS2 MAN1A1 ARFGEF3 SEC31A ALG2 BHLHA15 NUCB2 UAP1 SEC61B STX5 SLC1A4 DENND4B SEC24D SLC33A1 C12orf57 PLA2G12A TMED2 MGAT2 CDC6 TXNDC5 GOLPH3L MCTP2 LMAN1 SEC61A1 GORASP2 STT3A SRPRB GMPPB SSR4 PGM3 SEC11C TMEM214 TMED5 SELENOS DNAJC12 SSR1 COPG1 HSPA13 TTPAL SSR3 SURF4 SND1 N4BP2 DNAJC10 KRTCAP2 ERLEC1 GFPT1 ENTPD7 TRAM1 GMPPA TMED9 HID1 PREB FKBP11 SEC23B COG3 COPE ARF4

Column: mmc9.xlsx-S9-Unnamed_15
Genes (49): TMED9 NUCB2 HSPA13 PGM3 SEC23B TXNDC5 SSR4 SEC61A1 ALG2 SEC24D N4BP2 SEC61B SLC1A4 C12orf57 COPG1 DNAJC10 STX5 DNAJC12 GMPPB KRTCAP2 TRAM1 SEC31A ERLEC1 SRPRB SLC33A1 BHLHA15 COPE TMED5 UAP1 ARFGEF3 ARF4 SELENOS SND1 GORASP2 STT3A TMEM214 TMED2 MGAT2 PREB GFPT1 GMPPA SEC11C SSR1 SURF4 SSR3 COG3 MAN1A1 CDC6 LMAN1

Column: mmc9.xlsx-S9-Unnamed_16
Genes (35): SEC11C TXNDC5 SEC23B SURF4 SSR4 PDIA5 UFM1 NUCB2 PREB GMPPB COPE SND1 ARF4 OSTC SEC24D UAP1 TMED2 TMED5 CDC6 HSPA13 COPG1 SSR3 SEC61B GMPPA DNAJC10 TMED9 TRAM1 SRPRB GFPT1 PGM3 SSR1 SLC1A4 DNAJC12 SEC61A1 LMAN1

Column: mmc12.xlsx-S12-S12_Proteins_determined_to_be_cooperatively_regulated_or_not_branch-specific
Genes (6): DERL2 MANF HSD17B7 UGDH SEL1L PDIA6

Column: mmc12.xlsx-S12-Unnamed_1
Genes (5): UAP1 TSPYL2 CRELD2 DNAJC3 HERPUD1

Column: mmc13.xlsx-S13-Unnamed_1
Genes (21): DDIT4 ATF3 PON2 SLC1A4 MTHFR TRIB3 ABCF2 LMO4 YARS1 SARS1 DDIT3 ATF4 EIF2AK3 CARS1 GADD45A CEBPB ASNS CBX4 ATF6 PPP1R15A WARS1

Column: mmc14.xlsx-S14-S14_Identification_of_proteomics_branch-specific_PERK_targets
Genes (185): CARMIL2 CTH PSAT1 RPL4 SLC7A5 RPL7 SLC7A1 YARS1 RPL36 SDSL SLC16A7 PCYOX1L MRM1 RPL18 NOP16 RPL12 TIMM9 HNRNPA3 TIMM8A NUCKS1 POLR2M NVL YWHAG ALB H1-4 DNMT3A ITFG2 RGL2 SLC1A4 TRMT61A RPL23A ACIN1 TOMM7 ANXA1 RPL8 FARS2 PSPH LZIC PCK2 RPL5 LIN28B PHGDH MYO1C RPL23 HNRNPUL2 N4BP2L2 LTF SEPHS2 RPS14 RPL10 RPL38 UAP1L1 RPL27A TTYH3 PPM1E EIF4EBP1 RPS28 FUS RPL3 CCDC174 RPL30 RP9 SLTM SERPINB1 DHX9 MED28 RHOC SLC3A2 FTSJ3 SENP8 COQ9 GSTCD SLC44A2 ABRACL CIRBP NOP2 LRRC8D RPS7 RPS12 RPL26 TRA2A DDB2 IFRD1 ZNF668 C11orf96 RPL22 MYLK ZNF451 HMGB2 SERBP1 ELAVL2 ASS1 MAK16 RPL13A RPL15 RPL31 TPI1 GGT7 ASNS CARS1 GK HNRNPH2 RSL1D1 TAF15 SRSF6 BKGD JUN MACROH2A1 THEM4 H3-7 RPLP1 RPS6 RPS26 SYNCRIP TCEAL3 GPX1 BRD1 SCMH1 RPF1 TMSB4X EPHA3 RIOK3 RPLP2 SNX24 GON7 YTHDC1 RPS10 RRS1 CDK2AP1 MRPL52 ZCCHC3 SAFB2 RPL10A RBMX CTDSPL2 PRKRIP1 PCBD2 EBNA1BP2 CRIP2 FAM184A RPL37A RPL35A FAM120C RPL21 ELAVL1 PTP4A1 HMOX1 WDCP SZRD1 SELENOH WDR46 HNRNPA0 CENPV PZP RPL18A SESN2 COX19 RPL19 HNRNPA1 ERH HDHD2 HBA2 CA2 PPP1R14C GDAP1 YBX3 ARRB1 ZNF326 MYO1D RRP9 RPL24 HNRNPA2B1 COX17 APOB H1-0 RPL13 ACAD10 RPLP0 TMEM126A RPL32 GARS1 PGLS RBM12B RPL14 SNRPB2

Column: mmc16.xlsx-S16-Unnamed_1
Genes (59): UFM1 HSPA13 SSR3 SURF4 PSAT1 COPE ANXA6 SSR4 SEC61A1 SEC23B COPG1 CALR NUCB2 SRPRB SLC3A2 ATF6 PGM3 DNAJC10 SSR1 HSPA5 CTH TXNDC5 OSTC EIF4EBP1 PHGDH PSPH CARS1 SEC11C GFPT1 TMED2 TMED5 PREB LMAN1 HYOU1 GMPPB GARS1 YARS1 WARS1 SLC1A4 SEC24D SEC61B PDIA4 DNAJC12 TMED9 GMPPA SLC39A14 PCK2 HSP90B1 CDC6 ASNS TRAM1 SARS1 DNAJB11 SND1 IFRD1 PDIA5 ARF4 SESN2 CIRBP
